Paper: PMC10239747
Gene lists read by software from the paper's tables and supplementary files (Rummagene). Names were converted to human gene symbols, whatever the organism studied; row order is not kept.

Column: 41392_2023_1470_MOESM2_ESM.xlsx-Supplementary_table_S2-Mienturnet_Enrichment_results_miRTarBase
Caption: To choose possible treatments, we used the GSE210**5**  Supplementary tables
Genes (381): XPR1, TDG, NFE2L2, DSTYK, CALD1, MMP14, UBQLN1, CNN3, GDI2, AMOT, KLHL42, PARD6B, BNIP3, TGFB1, FANCM, GEMIN2, NUP214, ELMO2, FRYL, SGK1, NR2F2, GPATCH11, CXCR4, ATP13A3, NIPA2, IL32, CCSAP, LAMC1, WDCP, DIPK1A, DYNC2LI1, EYA4, CASK, LCOR, DGCR6L, LYSMD3, CSNK1E, SPRTN, LOX, CDH1, SNX24, RHOV, GIT2, NUFIP2, EP300, PANK1, LIMS1, MYO5A, DECR1, GARIN1A, S100B, SOCS6, LAMC2, RPL9, UBE2Q1, DNAJC9, CCND1, TNPO1, DSC2, SPARC, HHAT, NASP, ITSN2, ISG20L2, STRADB, EGFR, C21orf91, BDNF, RB1CC1, ITGA6, STX16, YWHAH, PHETA2, TRAM2, WIPF1, DENND6A, PPIC, MMP9, MET, CIC, BEX3, TET1, APC, CPEB2, CPEB3, NFATC2IP, PIK3R1, CTNNBIP1, BRCA2, ZBTB5, PIP4P1, TRPS1, PTGES2, COL4A2, RBM8A, RASEF, JUN, DNMT1, ABCF2, CD2AP, GYS1, NOL4L, MYLK, ECT2, KMT5B, SFPQ, TLE4, TYMS, TMEM97, COL4A1, CRKL, TSC1, COL5A2, ZEB2, IMPDH1, TAF13, SOX2, DNMT3B, NCAPG, KLF4, PLAG1, NDUFC2-KCTD14, SERPINH1, METTL15, ABCE1, HSPA1A, CDK6, CCNK, EZH2, RET, COX7A2L, FGG, PABIR2, GLDN, SIRT1, SP1, BMAL2, SLC9A1, ELOA, PTP4A1, FAM193A, VHL, AKT3, BCL2L2, DYNLT1, MCL1, CCNT2, ATP5MC3, TMEM70, TPD52L1, FBN1, ASXL2, KLHDC3, SEC31A, PTPRJ, SERTAD3, JMY, SZRD1, JPT2, FGF2, ENPP2, PDHX, MYB, SEC24A, ZFP28, CDK5R1, PTGS2, GOLGA7, TGFB3, FGB, CDK1, SLC7A2, TJP2, ARCN1, DDX3Y, ELAVL1, TBK1, SGO1, KIF22, PPY, EDC3, AKT2, E2F3, TUBB3, GAS2L3, USP48, PHF14, RNF138, PTAR1, NMI, ZNF618, E2F1, MDH2, ZBTB34, SLC39A14, SMAD3, AFF4, KCMF1, RAC1, CASP7, SHCBP1, RBL1, TM9SF2, BMI1, C6orf47, SERTAD2, RAP2C, CDC42SE2, WWTR1, NECAP1, CSRNP2, VEGFA, FOXO1, QTMAN, ZFPM1, TMEM237, ADAM12, DENND4B, INSIG1, LAMA2, NF1, COL3A1, FUNDC2, FAF1, BCL2, RPL22, BRCA1, SLC39A6, POU2AF1, REL, PHLPP2, SRC, MCM3, NOTCH2, MKLN1, PDGFRB, EDNRA, SMAD2, GSK3B, MIB1, RIOK3, ADAM10, LIFR, PROX2, NT5C3A, RNASEL, CPAP, CDC27, SMAD4, CLDN1, HMGCR, CREB1, NSF, TOLLIP, DNMT3A, NFKB1, RPS18, NOTCH1, TOP2A, ASAP1, GNG12, GLI3, PPP1R13B, SUN1, CHDH, CENPF, EIF5A2, IFIT1, INO80D, HOXA1, GXYLT1, CCNA2, ROBO1, ZEB1, DDX5, GATA3, TET2, SH3BP4, MYCN, PKNOX1, FAS, PLA2G2D, RTL6, SURF2, RBBP5, KIF1B, FJX1, TBC1D16, SNCG, CCNYL1, GTF2H2, IL6, ETS1, PTPN4, NCAM1, PAK2, FLNA, TLL1, PWWP2A, IFITM1, MAZ, SPRY2, WDR77, UBE2Q2, HNRNPM, ELK3, RNF141, TACC1, USP25, FCHSD2, NCOA2, TET3, FGA, DUSP5, SFXN4, CCDC83, RAB11FIP1, LPCAT1, GAREM2, APPBP2, RAET1L, IRAK1, RHOA, PRKCE, COL10A1, IL24, HECW1, UGP2, STAT1, ZMAT3, DNAJC27, CPEB4, SLC7A11, BACE1, EFTUD2, ADI1, C11orf24, ACSL4, CDC42, ENTPD1, PRY2, LPIN1, SPTLC1, BTG2, P3H1, RASSF5, NUS1, IFNG, FBXW7, SLC46A3, COXFA4, PTEN, ACTR1A, PFDN2, CCNE2, HP1BP3, NPPC, TMTC3, ODC1, AP3M2, BCL7A, COPA, TGFBR3, CRYBG1, DUSP2, ZNF350, DNAJA1, UVRAG, NARS1, MORC3, BCL11B, PRY, PRKCA, NKX2-1, CCT2, LAMP2, HECTD1, FOS, GLRX3, CALU, HOXA10

Column: 41392_2023_1470_MOESM2_ESM.xlsx-Supplementary_table_S3-TF
Caption: To choose possible treatments, we used the GSE210**5**  Supplementary tables
Genes (56): SOX2, SMAD2, WWTR1, NF1, KLF4, PKNOX1, NKX2-1, NFKB1, DNMT3A, E2F1, ZEB2, JUN, FOXO1, ZEB1, APC, SFPQ, ZBTB5, SP1, PLAG1, MAZ, DDX5, EP300, STAT1, FOS, NCOA2, SMAD3, EZH2, REL, RB1CC1, NFE2L2, NR2F2, TRPS1, MYB, ELK3, SMAD4, BMI1, DNMT1, BRCA1, POU2AF1, ETS1, CREB1, E2F3, MYCN, LCOR, BTG2, GLI3, SIRT1, CTNNBIP1, BMAL2, HOXA10, GATA3, HOXA1, ZNF350, RBL1, BRCA2, VHL

Column: 41392_2023_1470_MOESM2_ESM.xlsx-Supplementary_table_S3-Gene_regulated
Caption: To choose possible treatments, we used the GSE210**5**  Supplementary tables
Genes (1206): CD3G, MUC17, TFE3, BAK1, RELB, RUNX2, LXN, LMO2, VEGFD, IRF7, IGFBP4, MSH2, HOXB13, TFF1, MEF2D, CYBB, LCK, PML, CCL5, GATA3, NMU, ANGPT2, IGFBP1, POLR3D, F7, VEGFA, CYP7A1, RBM38, CSRP1, LRRN3, TPMT, PADI3, TAF12, PPP2CA, SLC25A20, CD8A, SMAD6, TBX21, ZEB1, AMHR2, HLA-A, CETP, JUNB, RAD51, MPO, GDNF, CYP11B1, TSLP, MCM5, LTBP4, C1QBP, FHIT, CDC6, HLA-F, ANGPTL4, NGFR, GDA, POR, CCL22, ASPM, GAST, DACH1, EP300, EFNB3, CD1D, PTTG1, LAMC2, PLSCR1, NDRG1, NMNAT2, NDUFV2, CHST4, FGFR1, LHX3, ACVRL1, GP6, IGF2, RS1, CASP7, SNAP25, MGMT, ELF3, FGFBP1, FPGS, GM2A, TIMP1, HLA-E, FABP4, NFKBIA, NDUFV1, SGPL1, WT1, PRSS50, HP, STMN2, PTGS2, BCL2A1, ECE1, TBP, DBF4, EMX2, PLAC1, RB1, CYP2J2, PLAU, CGA, ITGB4, LSP1, XIAP, MUC5AC, PLIN1, INSR, PTGIR, CD83, IRF5, SP1, KRT18, ERAP2, HSD17B11, RPS3A, CHGA, MITF, TP73, AHR, EBI3, PARP1, FLI1, EDN1, ASXL1, DLL4, AGT, APLNR, NRF1, CDH5, CHUK, HSF1, IL1A, CAT, MCM10, CSTA, PNOC, CRMP1, SKP2, SNAI1, SMAD3, SLC29A1, F13A1, ITGB8, CTCF, PEBP1, CBS, CEBPE, PSEN1, NKX3-1, CYP1A2, MYH6, RET, RECK, CCR5, SPIB, POU2F2, RUNX1T1, TFRC, GSPT1, MCTS1, VCAM1, TK1, BATF3, PROX1, MT-CO1, ST6GAL1, E2F1, CCL19, LTC4S, CDO1, MCPH1, ALOX5, FLT1, TRPC1, MT1G, BDKRB2, FUT4, NLRP2, SLC25A27, RARG, ADRA2B, PAEP, ADORA2A, NLK, HIC1, TRAF1, S100A6, MAP3K1, BAMBI, CCNA1, GNRH1, ITGAD, RPA2, POLE2, LAMA1, NF1, MME, STAR, IL6, RPLP0, MICA, STAT2, PCYT2, TRAF2, TLR3, DUSP6, LTF, TLR2, CDKN2B, AMACR, EGFR, MCM6, ACO1, BRD7, F2R, CRABP1, FOSL1, NOL7, CCNB2, C4A, EIF2AK1, FSHR, PSIP1, RRM2B, CASP9, BTG2, LOX, ABCB8, FMO4, AXL, IRF9, REN, MEOX2, LIN28A, TERT, TFDP1, ALOX15, WRN, DCK, MCM8, GJA1, MYB, HMGA2, CYP2E1, NFKB1, EZR, IL32, GKN2, GLS, ADAMTS5, ABCB1, FOXP3, MYH10, PDGFB, HOXB7, NTRK3, PTGES, DNASE2, RRM1, CLU, ATM, RGS10, MXD1, MNDA, ACTA1, GSTM1, KPNB1, PER1, TCF7L2, CSNK2B, ALDH1A1, CDKN2A, MMP14, DMRT1, PDHA1, GADD45A, LYL1, DIRAS3, TP63, TFF3, IL15, AGTR1, MUC5B, NPPA, ERCC5, TFAP2A, SLC9A2, TYMP, SMARCA4, SCTR, NRIP1, SPN, OLFM4, CCR7, PCSK1, TBX3, POU5F1, IFNB1, SERPINB5, TUBB3, CYP19A1, VIP, DDB1, SIVA1, IRF8, KLF2, CDH1, IL17A, ATP2A2, CDK5R1, IFITM3, COL11A2, ASPN, CDC42BPG, MMP20, OPRM1, IL2, CCAR2, COL7A1, SNAI2, JAK1, HBA2, CLDN3, GPA33, CREBBP, DPYSL2, SMAD4, CIC, PCNA, OLR1, IL12A, SYK, IRF1, RELN, EMSY, TRA, TRIM21, KRT19, LYZ, MBP, MAT2A, CR2, CD44, RGN, MELTF, HYOU1, HSPH1, TINF2, KRT17, IL1R1, ABCC6, PCK2, DNAAF4, MAD2L1, GSK3A, PPP2R2B, BHLHE40, PRNP, HMOX1, ATP2A3, PTGFR, HNRNPA2B1, CERS2, BSG, RARA, BMI1, SLC19A3, ADORA3, MCM4, PTGER4, GRPR, BCL11A, CR1, TMPO, MCM7, FSTL3, CCNB1, ADRB2, PPIG, APOM, ETV4, CXCL14, NOD2, ECT2, CCL2, HDAC2, CYP1A1, NEUROG3, LDHA, TBXAS1, IL11, BAG2, CIP2A, MDM2, COL4A2, EAPP, F10, CDAN1, NR2F6, KLK1, IRF3, C4B, EPOR, CCL20, EPAS1, KIT, S100A4, VIM, NCAM1, ITGA6, SOD2, FOXM1, CSF2, ALOX5AP, CTNNBIP1, CDK6, BCL2L1, PDIA2, IER3, DKK3, ATF2, KLF8, CRP, MCM2, RGS4, ETS1, PLA2G2A, IL23A, CCK, HSD3B1, PIM1, ADAM17, PRM1, TRH, MMP28, CYP1B1, PLAA, SYP, GFER, PFKP, FMR1, CYP27A1, LPL, RASGEF1B, DRD2, SLC22A8, FOLR1, SKIL, NCOR2, ISL1, CASR, NANOG, MPG, UXT, PIP5K1C, HBB, KCNQ3, RNASEL, MTA1, CA9, INPP5J, ID2, DOK1, LMO4, F8, APEX1, IFIT3, ETS2, PCSK6, SOD1, REPS2, FAF1, ATF3, DLG1, MUC4, CD99, NTRK1, CDH3, MACROD1, VDR, MAPK8, SRR, TGFBR2, PRL, BECN1, MUC2, APOA1, KRT14, PPP1R13B, ADGRE5, VMP1, PROM1, MTHFR, NOS2, HSD11B2, IL27, KLK3, MUC1, MMP12, NR4A3, POLD1, ERCC4, GDF5, S100A2, ASF1B, CDKN1A, CDK4, LY96, DHRS2, KIF2C, SLC10A2, NFKB2, TWIST1, LBP, SLC39A1, DAPK2, HYAL1, KISS1, MST1, EGF, NEFL, PIGR, STAT4, SMAD7, BRCA1, DHCR24, CUX1, PLK1, HBA1, HPR, IL12RB2, CD40LG, FOXD1, FMN2, SFRP5, PTGDS, AURKA, MSMB, CRTC1, HSPA4, ERVW-1, SPI1, IGF1R, RORA, BCL6, ALDH1A2, H2AC8, EPO, ANPEP, UTRN, SMPD1, CENPW, CD34, SCT, PDE6A, SGK1, EGLN1, DNMT1, SOCS1, TYMS, ERCC1, CHRNB4, BCL3, FZD1, HAS2, BACE2, DHFR, MGAT5, KHSRP, NQO1, ITGAV, IGH, HRAS, CD69, CD58, DDIT3, ZNF750, F3, BBC3, NOTCH1, PDK1, KDR, SERPINE1, BGLAP, NR5A1, APC, TGFA, CARD8, HLA-C, SLC13A4, NKX6-1, ULK1, BHMT, ALOX15B, PELO, GABPA, TCN2, KRT5, MET, PF4, TNFSF14, STK11, CYP17A1, ERBB2, PDE6B, FST, FBLN1, LRBA, RETN, AGER, CA2, FN1, GADD45G, CDK1, CTSL, ATXN2, PON1, GDF15, ATAD2, ADORA1, GFAP, ADAM10, AREG, MYBL2, PPARD, CD4, UHRF1, HRH1, FANCA, CEACAM1, ATG5, SAA1, PIN1, CEBPA, ADAMTS1, XRCC1, CYP3A4, TNFRSF17, CD151, MMP7, CCL4, COMP, CASP1, CYP3A5, ODC1, OAT, PNRC2, OXTR, CDKN1B, RECQL4, ICAM1, DAB2, AURKB, AQP3, JUN, CASP8, CHAT, BGN, ETV3, CAV1, ISG20, NOX1, PTHLH, MCM3, ZFP36, GRK2, VAMP2, DDX21, PLAUR, ERAP1, CCL11, ACAT1, TGM4, MYBL1, GRHL2, SLC19A1, FOXA2, HAX1, KLF1, SP3, HPSE, LRP5, MMP13, ME1, IRF4, BIRC2, ADRA1A, THBS1, SHC1, MDC1, CD38, TNC, UGDH, RRP1B, MMP10, RBBP8, BIRC5, NCOR1, CXCL2, WIF1, NFKBIZ, LCAT, TEK, SDC1, DROSHA, IL4, CTSB, GPR39, ADARB2, H4C14, OPTN, NR4A1, VWF, CXCL12, TLR9, CHI3L1, PKP3, STK39, CYP2F1, TERF2, SLC4A2, ELMO3, MAP3K5, NPPB, LAPTM4B, TP53, HLA-G, FSHB, SPRR1B, PEG10, TOP2A, HES1, NAMPT, KLF4, LDHC, CYP27B1, SOCS3, TNNI3, EDNRB, PDE7A, RIPK2, HIF1A, DNMT3B, NEIL1, TNFSF10, DACT3, NT5E, IGFBP3, SPRY2, LGALS3, CASP3, SEMA6A, ACACA, NOX4, IFNA1, GINS3, BACE1, IL10, PPARA, LMO3, HCN2, ADAM23, KLF9, TH, L1TD1, TLR7, CXADR, FASLG, A2M, PADI1, GRIN1, LHB, SELE, STARD3, MGP, CRHR1, MYCN, MXI1, SETDB1, ASNS, NOS3, IBSP, FBXO32, BACH1, AKT2, SMO, CD6, HPGD, CTSV, WAS, SRY, RELA, NR5A2, TNFRSF10A, HEY1, FCGR1A, IFNGR1, HLA-DQB1, MIF, XPC, UPP1, SMN1, ITGA2, PAX6, CCR1, TNIP3, ABCC1, BLMH, FUT7, HDAC7, FGF4, TP53INP1, CXCL1, MZF1, CCR3, MVP, BCL2, TAF7, RAG2, RHOB, COL10A1, P2RX4, CYP11B2, MEIS1, HDAC4, ID4, MMP11, GIPR, BRCA2, CRLF1, FBN1, BCL2L11, CBFB, CXCL8, NPY, PPM1D, FOS, CFH, ALOX12, TNFSF13B, PTPN6, UGT2B15, JAK2, NR1H4, NOLC1, SIM2, HCN4, COL4A3, HSPA8, FGF7, SATB1, PTAFR, DRAM1, TXN, PSMB9, PHGDH, CCN2, UGT1A4, ITGB2, GSTP1, AMH, TNFAIP3, RRM2, NTF3, SPRR3, KCTD11, EPHB2, CXCL5, HDC, HNF4A, PPL, CYP11A1, SLC5A8, TRIM28, SIRT1, BDKRB1, CES1, GLI1, PENK, TNFRSF9, HDAC1, NKX2-1, HBZ, CLEC4G, NQO2, DCN, ZNF350, HLA-B, XAF1, CTSG, HTT, ELN, FCGRT, LEP, COL2A1, TRIM22, JUP, IL7, UGT2B7, NR2F1, MADCAM1, CCNA2, RAG1, MAOB, PDCD4, CSF1, TNFRSF10B, BMP2, NOS1, IL2RB, ARF6, IGF1, PTPRO, HSD17B1, SIGIRR, APOC3, IL18, PTEN, EPCAM, CD80, PRKCE, SSTR1, PSMB10, HINFP, PGLYRP2, COL1A1, PAX8, YY1, PGA5, CDCA7, ADRB3, NDC80, ATP2C1, NGF, CLCNKA, APP, IL3, APOE, ADA, SLC19A2, GCLC, FGL2, EZH2, POLD2, NPAT, CCL3, LRIG2, BDNF, GLI2, CREB1, ENG, RUNX3, SFRP1, ABCC3, UBC, RASSF1, ABCA1, FOXO3, TXNIP, TF, PDGFA, CD14, ESR1, MMP2, RACGAP1, HGF, ERG, FABP6, PDGFC, ITGB3, UCP2, SERPINB1, KIR2DL3, CREB3, ELF4, PDK4, TFPI2, LDLR, PLAT, STMN1, MMP1, MICB, DRG2, FOXA1, HLA-DOB, MAT2B, BTK, IFNG, SLC20A1, NR3C1, TAP1, KLF10, THBD, HBEGF, AFP, UGCG, SLCO4C1, HMGA1, S100A10, PTK6, GSK3B, IL12B, MMP9, B4GALT5, ADIPOR1, TAGLN, CDKN1C, IL17C, FES, ABCG2, AR, LTBR, TGFBR3, CCND1, ITGA5, E2F6, RASGRP1, GSS, DUSP1, NELL2, PTN, SOX7, P4HA1, CCND2, CD82, CHEK2, SLC31A1, MCL1, TNFSF11, CHEK1, CYP3A7, TAPBP, GSTA1, CREM, SPHK1, STAT1, GRHL1, SMARCA1, KDM2A, BIRC3, PPARG, SFTPA1, CTSD, IRS2, BHLHE22, CYP7B1, PSMD6, CCR2, SERPINA3, SOX9, FXR2, SPARC, PPP2R2D, CTNNB1, RP1, SNAPC1, SCNN1B, B2M, SNRPN, SFTPB, STAT6, TNF, KRT16, SRC, HOXA9, TP53BP2, KIR3DL1, TCF4, MBD2, IL2RA, CDH2, FAS, TIMP3, CARM1, MKI67, FLT4, HEY2, NBN, ACAN, CFI, IL21, CSNK2A1, FGF8, CA12, PTPN13, BTRC, FOXC2, HTR1A, BAG1, ISYNA1, DEFB4A, CFTR, SLC3A2, IVL, NR0B2, COL18A1, SREBF1, IL1RN, LOXL4, GAD1, CD74, TICAM1, CCL13, CPEB1, SLC15A1, SLC39A8, BAX, TSG101, IFNLR1, IL5RA, CXCR2, USP7, CENPH, IMPDH2, MSR1, IL5, CFLAR, TRB, CD86, ADH6, LCN2, TNFRSF1B, MYC, RNF2, RHO, CDH6, GH2, FOXC1, CDX2, NOX5, WWOX, CD2AP, IL24, MUC6, FGF2, ESRRG, FBP1, STAT3, HSPA5, HSD17B2, AKT1, PGR, CD8B, BST1, CXCR4, B4GALT1, DMC1, SLC7A5, HBE1, LAMA3, BEX2, ADIPOQ, CD40, COL1A2, RARB, IGF2BP2, SOX3, POU4F2, TAP2, CD28, CIITA, CCNE1, PSMD3, TNFRSF13C, LIPE, PCK1, CD22, FGFR3, MAP1LC3A, MMRN1, TMEM158, SCARB1, CXCL10, SLC26A3, DDB2, TGFB1, SQSTM1, NES, DKK1, RHOC, MMP3, EGR1, ALPI, ELANE, DNMT3A, CD163, HSP90AA1, BMP4, KCNH2, MC2R, CSF3R, TIMP2, IL1B, KCNQ2, TBXA2R, SDHB, SPP1, MEFV, ITGAX, APAF1, NTS

Column: 41392_2023_1470_MOESM2_ESM.xlsx-Supplementary_table_S4-Column1; 41392_2023_1470_MOESM2_ESM.xlsx-Supplementary_table_S4-Column2; 41392_2023_1470_MOESM2_ESM.xlsx-Supplementary_table_S4-Column4
Caption: To choose possible treatments, we used the GSE210**5**  Supplementary tables
Genes (125): SRC, MMP9, S100B, MDH2, SLC39A14, BCL2, NT5C3A, COL5A2, BRCA1, MCL1, LPIN1, IL6, ZEB1, E2F1, LAMA2, SP1, NFE2L2, PRKCA, ENPP2, TUBB3, NCAM1, COL4A2, NFKB1, CCND1, NF1, SGK1, SLC7A11, TOP2A, APC, SIRT1, RET, BCL2L2, SOCS6, PPY, RHOA, TSC1, KLF4, EP300, LAMC2, RAC1, HSPA1A, MET, DNMT3B, TYMS, FGB, PAK2, ADAM10, TGFB3, PTEN, CXCR4, CDC42, GSK3B, TBK1, AKT3, SMAD4, EDNRA, SMAD3, AMOT, BDNF, VHL, ELAVL1, IMPDH1, NOTCH2, LIFR, STAT1, DNMT3A, PTPN4, ODC1, IRAK1, FGG, CRKL, SMAD2, TOLLIP, MYLK, EGFR, FOXO1, DNMT1, ADAM12, FAS, COL3A1, CSNK1E, HMGCR, GATA3, IFNG, BACE1, RNASEL, PRKCE, CCNA2, COL4A1, BRCA2, AKT2, TMEM97, FGA, CREB1, MYB, MYCN, EZH2, CASP7, ENTPD1, PTP4A1, NR2F2, PTGS2, FGF2, NPPC, VEGFA, CDK5R1, TET2, CALU, CDK6, NCOA2, FBXW7, NOTCH1, CDH1, MMP14, SLC9A1, CDK1, CCNK, PIK3R1, COXFA4, JUN, TGFB1, FOS, PDGFRB, CIC, TGFBR3

Column: 41392_2023_1470_MOESM2_ESM.xlsx-Supplementary_table_S5-Condition
Caption: To choose possible treatments, we used the GSE210**5**  Supplementary tables
Genes (107): SLC7A11, VEGFA, HMGCR, TBK1, CIC, JUN, IL6, MCL1, PTEN, CCNK, PAK2, TGFB1, LAMA2, AKT2, PRKCA, COL3A1, KLF4, ODC1, RAC1, EDNRA, FGF2, SP1, SRC, PDGFRB, CREB1, PRKCE, TGFBR3, NR2F2, ZEB1, SGK1, BACE1, BRCA2, EGFR, PTPN4, ADAM10, TUBB3, GSK3B, CSNK1E, TSC1, COL5A2, NT5C3A, TOP2A, CALU, DNMT3A, MMP9, BCL2, COL4A1, STAT1, NCAM1, NOTCH2, MDH2, CDK1, SLC9A1, LIFR, IMPDH1, SMAD4, AKT3, NFE2L2, DNMT3B, VHL, SIRT1, ADAM12, EP300, CCND1, TGFB3, MMP14, CXCR4, COL4A2, COXFA4, E2F1, TYMS, IRAK1, RNASEL, DNMT1, BRCA1, APC, GATA3, FOS, TOLLIP, NOTCH1, FOXO1, MET, SOCS6, SLC39A14, FAS, CDK6, NFKB1, ENPP2, TET2, SMAD2, ENTPD1, MYLK, PIK3R1, RHOA, CCNA2, EZH2, BCL2L2, LPIN1, TMEM97, NCOA2, SMAD3, PTP4A1, HSPA1A, CASP7, CDC42, ELAVL1, FBXW7
